Gene lists read by software from the paper's tables and supplementary files (Rummagene). Names were converted to human gene symbols, whatever the organism studied; row order is not kept.

Genes (5): SCN1A, SCN7A, AKAP9, PXDNL, SCN9A
Column: SCI2020-8842398.nxml--Gene
Caption: glutamine at position 391 (R391Q). Mutations and polymorphisms of the proband are shown in **Table 1**  MMRL1126 87 gene panel resultsFKBP1bAKAP9SCN9APXDNLSCN7ASCN1A

Paper: PMC7481990
